Paper: PMC9945843
Source: Rummagene, which extracts columns of genes from supplementary tables. Genes are given as human symbols even where the study used another organism, and not in the table's order.

Column: 41586_2022_5660_MOESM12_ESM.xlsx-2e-Unnamed_3; 41586_2022_5660_MOESM12_ESM.xlsx-2f-Unnamed_3
Genes (5): IL10, IL4, CCL2, IL6, IL13
